Paper: PMC9558712
Gene lists read by software from the paper's tables and supplementary files (Rummagene). Names were converted to human gene symbols, whatever the organism studied; row order is not kept.

Column: Data_Sheet_2.xlsx-POU3F4_WT_vs_CTRL-Unnamed_0
Caption: ETV5 (log2-fold change = 2.88, adj. p-value = 3.87*10-9), among others (Figures 5A,B and **Supplementary Table 4**)  Click here for additional data file
Genes (96): ALLC ANPEP APOE ARHGAP4 ARL9 ARMH1 B3GNT7 C1orf162 C2 C9orf152 CARD6 CASS4 CCDC116 CCNP CD14 CD38 CLCN1 CNR2 COL20A1 CPNE5 CRISPLD2 CYP2C9 DEGS2 DGKI DMGDH DNAI1 DRC11L DRC5 EFCAB5 ETV4 ETV5 FAM184B FCMR FOS FOSL1 GAL3ST1 GFAP GOLGA7B GPR83 GSAP IQCN IRF4 ITGA10 ITGAM ITPKB KCNJ9 KLF8 KRTDAP LIF LRRC43 LRRC46 LSMEM2 LTA LY6G5C MAFF MARCHF1 MEIG1 MGAM MGAM2 MOBP MX1 MYCBPAP NCKAP1L NIBAN3 NPC1L1 NWD1 OPRL1 P2RX6 PDE6G PKD1L1 PLA2G4C PLAC8 POU3F4 PPEF2 PRR18 PTAFR PTGER3 PTGS1 PTPN6 RASGRP2 RHEBL1 RHOH SACK1C SCNN1A SEMA3B SLC4A1 SLC6A20 SPEM3 STAG3 STX1B TAC3 TAPBP TF TINCR TNXB TTN

Column: Data_Sheet_2.xlsx-POU3F4_WT_vs_CTRL-gene_name
Caption: ETV5 (log2-fold change = 2.88, adj. p-value = 3.87*10-9), among others (Figures 5A,B and **Supplementary Table 4**)  Click here for additional data file
Genes (97): ALLC ANPEP APOE ARHGAP4 ARL9 ARMH1 B3GNT7 C1orf162 C2 C9orf152 CARD6 CASS4 CCDC116 CCNP CD14 CD38 CLCN1 CNR2 COL20A1 CPNE5 CRISPLD2 CYP2C9 DEGS2 DGKI DMGDH DNAI1 DRC11L DRC5 EFCAB5 ETV4 ETV5 FAM184B FCMR FOS FOSL1 GAL3ST1 GFAP GOLGA7B GPR83 GSAP IQCN IRF4 ITGA10 ITGAM ITPKB KCNJ9 KLF8 KRTDAP LIF LRRC43 LRRC46 LSMEM2 LTA LY6G5C MAFF MARCHF1 MEIG1 MGAM MGAM2 MOBP MX1 MYCBPAP NCKAP1L NIBAN3 NPC1L1 NPIPB3 NWD1 OPRL1 P2RX6 PDE6G PKD1L1 PLA2G4C PLAC8 POU3F4 PPEF2 PRR18 PTAFR PTGER3 PTGS1 PTPN6 RASGRP2 RHEBL1 RHOH SACK1C SCNN1A SEMA3B SLC4A1 SLC6A20 SPEM3 STAG3 STX1B TAC3 TAPBP TF TINCR TNXB TTN

Column: Data_Sheet_2.xlsx-POU3F4_p_C327X_vs_CTRL-Unnamed_0; Data_Sheet_2.xlsx-POU3F4_p_C327X_vs_CTRL-gene_name
Caption: ETV5 (log2-fold change = 2.88, adj. p-value = 3.87*10-9), among others (Figures 5A,B and **Supplementary Table 4**)  Click here for additional data file
Genes (78): ADAMTS18 ALLC ANO1 ANPEP ARL9 B3GNT7 BEST1 BTN1A1 CASS4 CCNP CD14 CD38 CHRNE COPZ2 CPA2 CPA4 CYP2C9 DCLK3 DHRS2 DNAH17 DNAI1 EFCAB5 ETV5 ETV7 FBXW10 FCAMR GCM1 GDF15 GSG1L HP HSPA6 HTR1D ICAM1 IL17RE IRF4 ITIH3 KCTD14 KLF8 KRTDAP LRRC66 LRRC7 LTA LY6G5C MGAM MGAM2 MOBP MYCBPAP MYOCD NFATC2 NPC1L1 NPIPB2 NPR2 NPR3 NWD1 PDE6G PDZK1 PHKG1 POU3F4 PPEF2 PRR18 PTGER3 PTGS1 SACK1C SFRP4 SLC16A12 SLC17A8 SLC4A1 SPDYA STYK1 SV2A TAF7L TAS2R20 TF TINCR TMEM236 TNFRSF9 UBA7 VXN

Column: Data_Sheet_2.xlsx-POU3F4_p_C327X_vs_POU3F4_WT-Unnamed_0; Data_Sheet_2.xlsx-POU3F4_p_C327X_vs_POU3F4_WT-gene_name
Caption: ETV5 (log2-fold change = 2.88, adj. p-value = 3.87*10-9), among others (Figures 5A,B and **Supplementary Table 4**)  Click here for additional data file
Genes (98): ACP2 ACTMAP ARHGAP4 ARID4B ARID5B ART5 BLOC1S4 BNIP3 BNIP3L C12orf57 CADM4 CARD6 CARS1 CEP295 CFAP43 COL20A1 DBNDD1 DDX56 DHCR24 DHRS2 DNAH17 DNAJB1 DUOXA1 DUSP16 DUSP8 EMP2 ETV4 ETV5 EXPH5 FN1 FNDC1 FUZ GAL3ST1 GRAMD1B HMGCR HSPA1B HSPA6 IL17RA JUN LINGO1 LRRC46 MBD3 MCM9 MCUR1 MGAT2 MMP24OS NECTIN1 NME7 NOL9 NPY1R NRN1 OCEL1 PACC1 PDXP PGP PIGG PLD6 PLXDC2 PPP1R15A PRKD1 PRKRIP1 RAD51C RASSF1 RBM15 RC3H1 RHBDD3 RMI2 SAFB2 SELL SEMA3B SERPINH1 SLC10A4 SLC30A1 SLC35F2 SLC39A7 SLC3A2 SLC60A2 SLC6A20 SNTG2 SRPRB SRRT ST7L TAF7L TBC1D5 TEX15 TMCC2 TMEM143 TMEM214 TNKS TOR1AIP2 TRIM11 TRPC5OS UBIAD1 XYLT1 YPEL3 ZNF107 ZNF546 ZNF580
